Paper: PMC6362044
Source: Rummagene, which extracts columns of genes from supplementary tables. Genes are given as human symbols even where the study used another organism, and not in the table's order.

Column: 41398_2019_397_MOESM1_ESM.docx-4-Gene
Caption: primarily Euro-American (EA) participants from the San Francisco Family Alcohol Study (SFFS) (See Table **S1**)  Supplemental Files
Genes (28): FAM13A, ANKRD11, DMRTA1, BLZF1, COL13A1, PRKG2, PARP15, DNAJB6, ARV1, FBXO45, PRMT6, SORBS2, LRRC4C, RREB1, FAM241A, WDR75, DPP10, AGAP5, EBF1, PCLO, ST8SIA6, P2RY2, IMPG1, HMCN1, ANK1, WHRN, KIF2B, KCTD3

Column: 41398_2019_Article_397.nxml--Genes
Caption: 7.74 × 10–7 and suggestively associated with alcohol-induced affective symptoms during withdrawal (p = 6.**3**)  Rare and low-frequency variants in genes (MAF < 5%) with the strongest associations in the AI and the EA cohortsKCNK2RP11-783N5.1LCLAT1PDE4CEBI3DSG1SLC39A13RP11–94B19.6TICAM1ZNF644OR8D2GLRA3RP11-258F22.1IZUMO4ITKCOX19RWDD4
Genes (10): RWDD4, SLC39A13, COX19, OR8D2, TICAM1, IZUMO4, ZNF644, ITK, LCLAT1, GLRA3
